Paper: PMC7508052
Gene lists read by software from the paper's tables and supplementary files (Rummagene). Names were converted to human gene symbols, whatever the organism studied; row order is not kept.

Column: main.nxml--Gene_Name
Caption: database, we investigated which proteins were predominantly modified on distinct amino acid residue types (**Table 1**)  An Overview of Residue-Specific Physiological ADPr Target ProteinsPARP1Histone H2B∗Histone H3∗NPM1HIST1H4AHNRNPUNOLC1HIST1H1ERFC1WDHD1P4HBPDIA3ASPHGALNT2TXNDC5PTPRGGOLIM4PDIA6PIGSB2MHMGB1CPSF6PCMT1PPIAPHIPFAM118BXRCC5CAMSAP2CELF1MARF1GMDSNSUN2PARP8ASCC3NUMA1AP1G1TXNNONOGSTM3PEX3PARP14RPS3A
Genes (40): AP1G1, ASCC3, ASPH, B2M, CAMSAP2, CELF1, CPSF6, GALNT2, GMDS, GOLIM4, GSTM3, H1-4, H4C1, HMGB1, HNRNPU, MARF1, NOLC1, NONO, NPM1, NSUN2, NUMA1, P4HB, PARP1, PARP14, PARP8, PCMT1, PDIA3, PDIA6, PEX3, PHIP, PIGS, PPIA, PTPRG, RFC1, RPS3A, SIRAL1, TXN, TXNDC5, WDHD1, XRCC5

Column: mmc2.xlsx-ST1A_--_Eval_Phys-Gene_names
Caption: modified ADPr peptides for all five AI-ETD LP settings, compared with ETD (Figure 1B; **Table S1**)  Table S1. Overview of ADPr-Modified Peptides, Related to Figures 1, 2, and 3(A) A list of all 1,925 unique human ADPr-modified peptides identified in the evaluation and physiological experiments, complete with qualitative information. (B) A list of all 8,939 unique human ADPr-modified peptides identified in the benchmarking experiments, complete with qualitative information
Genes (614): ACTB, ADNP, AFAP1, AGAP3, AGRN, AHCTF1, ALDH18A1, ALKBH5, ALYREF, ANLN, ANXA2, AP1G1, API5, APPL1, ARGLU1, ARPIN, ASAP2, ASCC3, ASH1L, ASPH, ATAD2, ATN1, ATP5PO, ATRX, AVPI1, B2M, B3GAT3, B4GALT1, B4GALT4, BAG1, BAP1, BAZ1A, BAZ1B, BAZ2A, BCLAF1, BMS1, BNC2, BOP1, BPTF, BRD2, BRD3, BRIX1, BUD13, BUD23, BZW1, C19orf53, C1orf174, C2orf42, C5orf24, CALU, CAMSAP2, CASC3, CBX2, CBX4, CBX5, CBX6, CCDC137, CCDC59, CCDC71, CCDC86, CCNA2, CCNT2, CCT4, CD55, CD59, CD99L2, CDC27, CDCA2, CDK12, CDK13, CDYL, CDYL2, CEBPB, CEBPD, CEBPZ, CELF1, CENPV, CFDP1, CGAS, CHAF1A, CHD1, CHD1L, CHD2, CHD3, CHD7, CHD8, CHERP, CHST13, CHTOP, CIRBP, CKAP2L, CMTR1, CNOT1, COLGALT1, COX4I1, CPS1, CPSF6, CPSF7, CSF2RA, CSPG4, CTCF, CWC22, CWC25, CWF19L1, CXXC5, DCAF13, DCLRE1A, DDB2, DDX10, DDX17, DDX21, DDX24, DDX42, DDX46, DDX5, DDX50, DDX52, DDX54, DDX56, DEK, DHX15, DHX16, DHX33, DHX37, DIDO1, DIMT1, DIS3, DLG3, DNAJC16, DNMT1, DSG2, DTL, DTX2, DTX3L, DVL2, EBNA1BP2, ECT2, EDF1, EEF1A1, EFNA1, EHMT1, EIF4A2, EIF4A3, EIF4H, ELL, ELOA, EMC1, ERLEC1, EWSR1, EXO1, EXOSC10, EXOSC9, FAM204A, FAM76B, FAU, FEN1, FIGNL1, FKBP2, FLG, FRG1, FSAF1, FUS, FYTTD1, GAGE1, GALK1, GALNT2, GAPDH, GART, GATAD2A, GLG1, GMDS, GNL2, GOLIM4, GOLM1, GPATCH1, GPATCH11, GPATCH4, GPC1, GSTM3, GTF2E2, GTF2F1, GTF2F2, GTF2I, GTPBP4, H1-0, H1-10, H1-2, H1-4, H1-5, H1-6, H2AC6, H2AX, H2AZ1, H2BC12, H2BC13, H2BC14, H2BC15, H2BC26, H2BC5, H2BC9, H3-3A, H3-4, H3C1, H4C1, HCFC1, HDGF, HDGFL2, HDGFL3, HEG1, HELLS, HIRIP3, HLA-A, HLTF, HMG20A, HMG20B, HMGA1, HMGB1, HMGB2, HMGB3, HMGN1, HMGN2, HMGN3, HMGXB4, HNRNPA0, HNRNPA1, HNRNPA2B1, HNRNPAB, HNRNPC, HNRNPD, HNRNPDL, HNRNPH1, HNRNPL, HNRNPU, HNRNPUL1, HNRNPUL2, HP1BP3, HS2ST1, HSPD1, ICAM1, IFI16, IGSF8, IK, IKZF5, INTS3, ISG20L2, IWS1, JADE3, JRK, KDM1B, KDM2B, KHDRBS1, KIAA1143, KIAA2013, KIF2C, KIFC1, KIRREL1, KMT5A, KNOP1, KRT18, L3MBTL3, LCOR, LDHB, LENG1, LGALS3BP, LIG1, LIG3, LLPH, LMNA, LRPAP1, MAN1B1, MAN2A1, MANEAL, MAP7D1, MAPRE1, MARF1, MAZ, MBD1, MCAM, MCM10, MCM4, MECP2, MEPCE, MFAP1, MIDEAS, MIS18BP1, MITD1, MKI67, MKRN2, MORC2, MORF4L1, MORF4L2, MPG, MPHOSPH10, MPHOSPH8, MPLKIP, MRE11, MSANTD4, MSH3, MSH6, MTF2, MYBBP1A, MYC, MYDGF, NAT10, NELFA, NELFE, NFIA, NFIB, NFIC, NHSL3, NIPBL, NKRF, NLRP13, NOB1, NOCT, NOL10, NOL7, NOLC1, NONO, NOP14, NOP16, NOP2, NOP56, NOP58, NOP9, NPM1, NSA2, NSD1, NSD2, NSD3, NSMCE1, NSUN2, NTHL1, NUCB1, NUCKS1, NUCLEOLIN, NUMA1, NUP153, NUSAP1, NXF1, ORC1, OTUD7B, OXSR1, P4HA2, P4HB, PABPN1, PARD3, PARP1, PARP14, PARP2, PARP8, PBRM1, PCF11, PCMT1, PCNP, PDCD4, PDIA3, PDIA6, PDS5B, PES1, PEX3, PFDN2, PHC2, PHF10, PHF2, PHF3, PHIP, PIGS, PITX1, PKN2, PLAU, PLAUR, PLOD1, PLOD2, PLXNB1, PNISR, PNN, PNO1, POFUT4, POLA1, POLD3, POLDIP3, POLE, PON2, POP1, PPHLN1, PPIA, PPIG, PPP1CA, PPP1R10, PRDM2, PRKDC, PRPF3, PRPF31, PRR15, PRRC2A, PRRC2C, PSMC3IP, PTPRF, PTPRG, PTPRK, PTPRS, QSER1, RAB5C, RAD17, RAI1, RALY, RAN, RASGRF2, RBBP6, RBM10, RBM27, RBM28, RBM33, RBM34, RBM39, RBMX, RBMX2, RBMXL1, RECQL, REPIN1, REXO4, RFC1, RFC4, RIF1, RNASEH2B, RNF114, RNF168, RNPS1, ROR2, RPA1, RPL10A, RPL11, RPL13, RPL15, RPL17, RPL18, RPL18A, RPL23A, RPL24, RPL26, RPL27A, RPL29, RPL31, RPL32, RPL35, RPL35A, RPL37, RPL37A, RPL4, RPL5, RPL7A, RPL8, RPN1, RPN2, RPS10, RPS14, RPS3A, RPS4X, RPS5, RPS6, RRAS, RRP12, RRP15, RRP36, RRP7A, RRP9, RRS1, RSF1, RSL1D1, RTCB, RTF1, SAFB, SAFB2, SAMD1, SARNP, SART1, SCAF1, SCAF11, SCMH1, SDAD1, SDF4, SENP3, SERBP1, SERF2, SERPINH1, SFPQ, SH3PXD2B, SIL1, SIRAL1, SLC25A5, SLC39A10, SLC39A6, SLF1, SLTM, SMARCA1, SMARCA4, SMARCC1, SNRNP70, SNRPA, SNW1, SP110, SPEF2, SPIN1, SPTY2D1, SRBD1, SREK1IP1, SRFBP1, SRRM1, SRSF1, SRSF10, SRSF2, SRSF4, SRSF6, SSB, SSR4, SSRP1, STX4, SUB1, SUGP1, SUPT16H, SURF6, TAF1, TAF15, TAGLN2, TASOR, TCEAL1, TCF20, TCOF1, TDG, TENT4B, TFAP2A, THRAP3, THYN1, TIMELESS, TMA16, TMA7, TMED10, TMEM109, TMPO, TMSB4X, TMTC3, TOP1, TOP2A, TOP2B, TP53BP1, TPX2, TRIM28, TRIP12, TRIR, TSR1, TTF1, TXN, TXNDC5, UBB, UBE2L3, UBN2, UFD1, UGDH, UHRF1, USF1, USF2, USP36, USP48, UTP11, UTP23, VASN, VPS72, WBP11, WDHD1, WDR33, WDR46, WIZ, XPC, XRCC1, XRCC5, XRCC6, YBX1, YLPM1, YTHDC1, YY1, ZBED6, ZBTB7A, ZC3H11A, ZC3H3, ZC3H8, ZCCHC7, ZFC3H1, ZFP37, ZFP62, ZMYND8, ZNF174, ZNF181, ZNF219, ZNF281, ZNF282, ZNF302, ZNF331, ZNF35, ZNF358, ZNF362, ZNF512, ZNF512B, ZNF584, ZNF609, ZNF618, ZNF638, ZNF644, ZNF687, ZNF740, ZNF770, ZRANB2, ZSCAN29, ZSCAN32

Column: mmc2.xlsx-ST1B_--_Benchmarking-Gene_names; mmc3.xlsx-ST2B_--_Benchmarking-Gene_names
Genes (1754): AATF, ABCB6, ABCF2, ABRAXAS2, ACIN1, ACLY, ACP1, ACSS2, ACTB, ACTR8, ADAR, ADARB2, ADNP, AFAP1, AFF1, AFF4, AGAP3, AGFG1, AHCTF1, AHCY, AHDC1, AJUBA, AK4, AKAP8L, ALDH18A1, ALKBH3, ALKBH5, ALPI, ALX1, ALYREF, AMOTL1, ANK1, ANK2, ANKRD11, ANKRD12, ANLN, ANP32B, ANXA1, ANXA11, ANXA2, ANXA7, AP1G1, APEX1, APEX2, API5, APOBEC3C, APPL1, APTX, ARB2A, ARGLU1, ARHGAP11A, ARHGAP17, ARHGAP19, ARHGAP23, ARHGEF3, ARID4A, ARID4B, ARID5B, ARK2N, ARL14EP, ARL2BP, ARL3, ARL6IP4, ARPC5, ARPIN, ARPP19, ASAP2, ASCC3, ASH1L, ASPH, ASPM, ASPSCR1, ASS1, ASXL2, ATAD2, ATAD2B, ATAD5, ATG4A, ATN1, ATOH8, ATP5F1A, ATP5F1B, ATP5PO, ATRAID, ATRX, ATXN10, ATXN7, ATXN7L2, ATXN7L3, AVEN, AVPI1, B2M, B3GALT6, B3GAT3, B4GALT1, BAG1, BAHD1, BAIAP2L1, BAP1, BARD1, BAZ1A, BAZ1B, BAZ2A, BAZ2B, BBX, BCCIP, BCL7B, BCLAF1, BCLAF3, BCOR, BCORL1, BHLHA15, BHLHE40, BLM, BLZF1, BMS1, BNC2, BOD1L1, BOP1, BPTF, BRCA1, BRCA2, BRD2, BRD3, BRD4, BRD7, BRD8, BRF1, BRIX1, BRPF1, BRWD1, BRWD3, BUD13, BUD23, BUD31, BZW1, C15orf40, C18orf21, C19orf33, C19orf47, C19orf53, C1D, C1orf174, C1orf35, C2orf42, C5orf24, C9orf85, CABIN1, CACYBP, CALD1, CALR, CALU, CAMSAP2, CASC3, CASP10, CASP7, CAST, CAVIN1, CAVIN3, CBX2, CBX3, CBX4, CBX5, CBX6, CBX8, CCAR1, CCDC124, CCDC137, CCDC34, CCDC59, CCDC71, CCDC71L, CCDC86, CCDC9B, CCNA2, CCNE2, CCNL2, CCNT1, CCNT2, CCT4, CCT5, CD2BP2, CD59, CDC14B, CDC20, CDC27, CDC37, CDC42EP4, CDC6, CDC7, CDC73, CDCA2, CDCA5, CDCA7, CDCA7L, CDCA8, CDK11B, CDK12, CDK13, CDKL5, CDKN2AIP, CDT1, CDV3, CDYL, CDYL2, CEBPB, CEBPD, CEBPZ, CECR2, CELF1, CENPC, CENPF, CENPI, CENPT, CENPV, CEP350, CEP55, CETN2, CFAP418, CFAP97, CFDP1, CFL1, CGAS, CGGBP1, CHAF1A, CHAF1B, CHAMP1, CHCHD2, CHD1, CHD1L, CHD2, CHD3, CHD4, CHD6, CHD7, CHD8, CHD9, CHERP, CHLSN, CHMP2B, CHMP4A, CHMP4C, CHTOP, CIAPIN1, CIC, CIRBP, CIRSR, CIZ1, CKAP2, CKAP2L, CLASRP, CLK1, CMPK1, CMSS1, CMTR1, CNOT1, CNOT12, CNPY2, COBL, COLGALT1, COX4I1, CP, CPS1, CPSF6, CPSF7, CRACD, CREB1, CRIP1, CRIPT, CRK, CRTC3, CSGALNACT1, CSNK1A1, CSRP1, CT45A10, CT45A3, CTCF, CTDP1, CTDSPL2, CTTN, CUL1, CUL4A, CUL4B, CUTC, CUX1, CWC15, CWC22, CWC25, CWC27, CWF19L1, CWF19L2, CXXC1, CXXC5, CYCS, DARS1, DBI, DCAF1, DCAF13, DCLRE1A, DCUN1D4, DCUN1D5, DDA1, DDB2, DDX10, DDX17, DDX18, DDX21, DDX23, DDX24, DDX27, DDX31, DDX39B, DDX3X, DDX42, DDX46, DDX49, DDX5, DDX50, DDX52, DDX54, DDX56, DDX6, DEK, DENND1A, DEPDC1, DHX15, DHX16, DHX33, DHX36, DHX37, DHX38, DHX57, DHX9, DIDO1, DIMT1, DIS3, DKC1, DLG1, DLG3, DLGAP4, DLGAP5, DMAP1, DNAJC10, DNAJC16, DNAJC6, DNAJC9, DNMT1, DNTTIP2, DPF2, DSG2, DSN1, DTL, DTX2, DTX3L, DUSP11, DVL2, DYNC2H1, E2F7, EBNA1BP2, ECT2, EDC4, EDF1, EEF1A1, EEF2, EFNA1, EFNA5, EGR1, EHMT1, EHMT2, EIF1, EIF1AX, EIF2S1, EIF2S3, EIF3A, EIF3C, EIF3D, EIF4A3, EIF4B, EIF4H, EIF5B, ELAC2, ELF1, ELF2, ELF4, ELL, ELOA, EMC1, EME1, EMG1, EMSY, ENGASE, ENSA, EP300, EPB41L4B, EPC2, ERC1, ERCC1, ERCC3, ERCC4, ERCC5, ERCC6, ERGIC3, ERI1, ERI2, ERICH1, ESCO1, ESCO2, ESF1, ESS2, EWSR1, EXO1, EXOSC1, EXOSC10, EXOSC9, EYA4, EZH2, FAM111B, FAM117B, FAM120A, FAM133B, FAM169A, FAM204A, FAM50A, FAM76A, FAM76B, FANCB, FANCI, FANCM, FARSA, FAU, FBL, FBXO11, FBXO38, FBXO5, FCF1, FEN1, FIGNL1, FIP1L1, FKBP10, FKBP2, FLNB, FLYWCH2, FNBP4, FOS, FOSL2, FOXC2, FOXD3, FOXJ2, FOXJ3, FOXK1, FOXL2, FOXM1, FOXO1, FOXO3, FOXO4, FRA10AC1, FRG1, FRMD4B, FSAF1, FTSJ3, FUS, FYRD1, FYTTD1, G3BP2, GABPB1, GADD45GIP1, GAGE1, GALNT1, GALNT2, GAPDH, GAR1, GART, GAS2L3, GATA2, GATA6, GATAD1, GATAD2A, GBX2, GCC2, GIGYF2, GIPC1, GKAP1, GLCE, GLG1, GLI4, GLIS3, GLOD4, GLT8D1, GLYR1, GMDS, GMNN, GNL2, GNL3, GNL3L, GOLIM4, GOLPH3, GPALPP1, GPATCH1, GPATCH11, GPATCH2, GPATCH4, GPATCH8, GPC1, GPI, GPKOW, GSE1, GSTM3, GSTO1, GTF2E1, GTF2E2, GTF2F1, GTF2F2, GTF2H1, GTF2I, GTF3A, GTF3C1, GTF3C2, GTF3C5, GTPBP2, GTPBP4, GTSE1, H1-0, H1-10, H1-2, H1-4, H1-5, H1-6, H2AC6, H2AJ, H2AX, H2AZ1, H2BC11, H2BC13, H2BC14, H2BC15, H2BC17, H2BC26, H2BC5, H3-3A, H3-4, H3C1, H4C1, HADHA, HADHB, HASPIN, HAUS6, HBP1, HCFC1, HDAC2, HDAC4, HDGF, HDGFL2, HDGFL3, HDIP1, HDLBP, HEG1, HELLS, HES1, HFE, HIRIP3, HK2, HLA-A, HLTF, HMCES, HMG20A, HMG20B, HMGA1, HMGB1, HMGB2, HMGB3, HMGN1, HMGN2, HMGN3, HMGN4, HMGN5, HMGXB4, HMMR, HNRNPA0, HNRNPA1, HNRNPA1L3, HNRNPA2B1, HNRNPA3, HNRNPAB, HNRNPC, HNRNPD, HNRNPDL, HNRNPF, HNRNPH1, HNRNPK, HNRNPL, HNRNPLL, HNRNPM, HNRNPR, HNRNPU, HNRNPUL1, HNRNPUL2, HOXA11, HOXA13, HOXA5, HOXC10, HOXC13, HOXD11, HOXD13, HP1BP3, HPF1, HSD17B12, HSP90AA1, HSPA8, HSPD1, HSPE1, HTATSF1, HUWE1, HYOU1, ICAM1, ICE2, IFI16, IGHMBP2, IK, IKZF5, IMPDH2, INCENP, ING3, ING5, INO80, INPP5J, INTS13, INTS3, INTS6, IPO11, IPO9, IQGAP1, IRF2BP2, IRS2, ISG20L2, IWS1, JADE2, JADE3, JARID2, JMJD1C, JPT1, JPT2, JRK, JRKL, KANSL1, KANSL3, KAT6A, KAT7, KATNA1, KCTD1, KDM1B, KDM2A, KDM2B, KDM3A, KDM4B, KDM4D, KDM6B, KDM7A, KHDRBS1, KIAA1143, KIF18A, KIF18B, KIF20A, KIF21B, KIF22, KIF23, KIF2A, KIF2C, KIF3B, KIF4A, KIF5A, KIFC1, KIN, KIRREL1, KLF16, KLF5, KMT2A, KMT2B, KMT5A, KMT5B, KNOP1, KNSTRN, KPNA1, KRI1, KRR1, KRT18, KRT8, KRT80, KYNU, L3MBTL3, LARP1, LARP4, LBHD1, LBR, LCOR, LDHA, LDHB, LDLRAP1, LEMD3, LENG1, LGALS1, LGALS3, LGALS3BP, LHX2, LIG1, LIG3, LIMA1, LIMK2, LIN54, LIN9, LLPH, LMAN1, LMNA, LRIF1, LRPAP1, LRR1, LRRC41, LSG1, LSM11, LSM14A, LSM14B, LYAR, LZIC, MACROH2A1, MAD1L1, MAFF, MAFK, MAGED2, MAMLD1, MAN1B1, MAP2K3, MAP2K4, MAP3K20, MAP4, MAP7, MAP7D1, MAP7D3, MAPRE1, MAPRE2, MARCKS, MARF1, MARK1, MARK2, MARK3, MATR3, MAZ, MBD1, MBD2, MBD3, MBD4, MBD6, MCAM, MCM10, MCM2, MCM3AP, MCM4, MCM8, MCM9, MCPH1, MCRS1, MDC1, MDH1, MDH2, MECP2, MED1, MEOX1, MEPCE, MESD, METTL14, METTL16, METTL3, MFAP1, MGA, MGMT, MICAL3, MIDEAS, MIER1, MIF, MIS18BP1, MITD1, MKI67, MKRN2, MLH1, MLKL, MLLT1, MLLT3, MLLT6, MNT, MOB1A, MOB1B, MORC2, MORC3, MORF4L1, MORF4L2, MPG, MPHOSPH10, MPHOSPH8, MPLKIP, MRE11, MRGBP, MRPL2, MRTO4, MSANTD4, MSH3, MSH6, MTA1, MTA2, MTCL1, MTF2, MTUS1, MUS81, MUTYH, MXI1, MYBBP1A, MYBL2, MYC, MYDGF, MYH9, MYNN, MYSM1, MZF1, NABP1, NABP2, NACC1, NADK, NAF1, NAPA, NAT10, NAV2, NCAPD3, NCAPG, NCBP1, NCBP2, NCBP3, NCOA2, NCOA6, NCOA7, NCOR1, NCOR2, NDC80, NEIL1, NELFA, NELFE, NEMF, NET1, NFATC2IP, NFIA, NFIB, NFIC, NFIL3, NFKBIL1, NFRKB, NFX1, NGDN, NHEJ1, NHSL3, NIFK, NIPBL, NKAPD1, NKIRAS1, NKIRAS2, NKRF, NME2, NOB1, NOC3L, NOL10, NOL12, NOL7, NOL8, NOL9, NOLC1, NOM1, NONO, NOP14, NOP16, NOP2, NOP53, NOP56, NOP58, NOP9, NOSIP, NPM1, NPM3, NR4A1, NRDE2, NRIP1, NSA2, NSD1, NSD2, NSD3, NSFL1C, NSMCE1, NSMCE3, NSMCE4A, NSRP1, NSUN2, NTHL1, NUBP1, NUCB1, NUCKS1, NUCLEOLIN, NUDC, NUDT21, NUFIP1, NUMA1, NUP133, NUP153, NUP210, NUP42, NUP43, NUSAP1, NVL, NXF1, OBI1, OGFR, ORC1, ORC2, ORC4, OTUD7B, OXCT1, OXSR1, P4HA2, P4HB, PA2G4, PABPN1, PACS1, PAGR1, PAIP1, PAK1IP1, PAK2, PAPSS2, PARD3, PARG, PARN, PARP1, PARP12, PARP14, PARP2, PARP8, PAX6, PAXX, PBRM1, PCBP1, PCBP2, PCF11, PCLAF, PCMT1, PCNP, PDAP1, PDCD11, PDCD4, PDE3A, PDIA3, PDIA6, PDLIM1, PDS5A, PDS5B, PELO, PES1, PFDN2, PFKM, PFN1, PGK1, PHC2, PHC3, PHF10, PHF14, PHF19, PHF2, PHF21A, PHF23, PHF3, PHF6, PHIP, PHPT1, PIGS, PIMREG, PIN1, PIN4, PIP5K1A, PITX1, PKM, PKN2, PLEKHA4, PLIN3, PLK1, PMP2, PNISR, PNKP, PNN, PNO1, PNP, PNPO, PNRC1, POFUT1, POGLUT3, POLA1, POLA2, POLB, POLD3, POLD4, POLDIP3, POLE, POLG, POLK, POLR1D, POLR1F, POLR1G, PON2, POP1, POP4, PPAN, PPHLN1, PPIA, PPIB, PPIC, PPIE, PPIF, PPIG, PPIL2, PPIL4, PPIP5K2, PPL, PPM1D, PPME1, PPP1CA, PPP1CB, PPP1R10, PPP1R12A, PPP1R2, PPP2R1A, PPP2R5C, PRC1, PRCC, PRDM11, PRDM2, PRDX1, PRKDC, PROSER2, PRP4K, PRPF18, PRPF3, PRPF31, PRPF38B, PRPF40A, PRR12, PRR14, PRR15, PRR3, PRRC2A, PRRC2B, PRRC2C, PSIP1, PSMA6, PSMB2, PSMB6, PSMC3IP, PSME3IP1, PSMF1, PSPC1, PSRC1, PTBP1, PTEN, PTP4A1, PTPN2, PTPRF, PTPRG, PTTG1, PUM3, PUS1, PUS7, PWWP2A, PWWP3A, PYGL, PYROXD1, QRICH1, QSER1, R3HCC1L, RACGAP1, RAD17, RAD18, RAD50, RAD51AP1, RAD54B, RAD54L, RAI1, RALY, RAMAC, RAN, RANBP2, RANBP6, RASGRF2, RAVER1, RBAK, RBBP5, RBBP6, RBIS, RBM10, RBM14, RBM15, RBM15B, RBM17, RBM18, RBM19, RBM22, RBM25, RBM26, RBM27, RBM28, RBM3, RBM33, RBM34, RBM39, RBM42, RBM6, RBMX, RBMX2, RBMXL1, RCC1, RCC2, RCN1, RCN2, RCOR1, RCOR2, RECQL, RECQL4, RECQL5, RELA, REPIN1, RERE, RERG, RESF1, REST, REXO1, REXO4, RFC1, RFC4, RFX5, RFXAP, RGS10, RHOBTB1, RIF1, RIOX2, RLF, RLIM, RMP64, RNASEH2B, RNF113A, RNF114, RNF166, RNF168, RNF169, RNF25, RNPS1, ROR2, RPA1, RPA3, RPL10, RPL10A, RPL11, RPL13, RPL13A, RPL14, RPL15, RPL17, RPL18, RPL18A, RPL19, RPL21, RPL22, RPL23A, RPL24, RPL26, RPL27, RPL27A, RPL28, RPL29, RPL3, RPL31, RPL32, RPL34, RPL35, RPL35A, RPL36, RPL36A, RPL37, RPL37A, RPL38, RPL4, RPL5, RPL6, RPL7A, RPL7L1, RPL8, RPN1, RPP25, RPP30, RPP38, RPRD2, RPS10, RPS12, RPS13, RPS14, RPS16, RPS17, RPS19BP1, RPS2, RPS23, RPS25, RPS27, RPS27A, RPS3A, RPS4X, RPS5, RPS6, RPS6KA4, RPS7, RPS8, RPS9, RPUSD2, RREB1, RRP1, RRP12, RRP15, RRP1B, RRP36, RRP7A, RRP8, RRP9, RRS1, RSBN1L, RSF1, RSL1D1, RSL24D1, RSU1, RTCB, RTEL1, RTF1, RTF2, RUNX1, S100A16, S100A4, SACK1A, SAFB, SAFB2, SAMD1, SAMHD1, SARNP, SART1, SART3, SCAF1, SCAF11, SCAF4, SCAF8, SCMH1, SCML2, SCNM1, SDAD1, SDC2, SDC4, SDE2, SDF4, SDHA, SELENOF, SENP3, SENP6, SENP7, SEPTIN9, SERBP1, SERF1A, SERF2, SERPINH1, SET, SETD2, SETX, SF3A1, SF3B2, SFMBT1, SFMBT2, SFPQ, SFR1, SFSWAP, SGO1, SH2D4A, SH3PXD2B, SIL1, SIN3B, SINHCAF, SIRAL1, SIRT7, SKI, SKP2, SLC25A32, SLC25A5, SLC39A10, SLC39A6, SLC4A1AP, SLC7A5, SLF1, SLF2, SLTM, SLU7, SLX4, SMAD3, SMARCA1, SMARCA2, SMARCA4, SMARCA5, SMARCAD1, SMARCAL1, SMARCC1, SMARCC2, SMC5, SMC6, SMCHD1, SMG1, SMG6, SMN1, SMNDC1, SMTN, SNIP1, SNRNP27, SNRNP70, SNRPA, SNRPA1, SNRPD1, SNRPD2, SNU13, SNW1, SOD2, SON, SOX12, SOX7, SP100, SP110, SP2, SPART, SPAST, SPATS2L, SPECC1L, SPEN, SPIN1, SPRTN, SPTY2D1, SRBD1, SRCAP, SREK1IP1, SRFBP1, SRP68, SRPRA, SRRM1, SRRM2, SRRT, SRSF1, SRSF10, SRSF2, SRSF4, SRSF5, SRSF6, SRSF7, SSB, SSBP1, SSBP4, SSR4, SSRP1, STAG1, STEAP4, STIP1, STMN1, STRAP, SUB1, SUGP1, SUGP2, SUMO2, SUN1, SUPT16H, SUPT6H, SURF2, SURF6, SUZ12, SWI5, SYMPK, SYNCRIP, SZRD1, TAF1, TAF15, TAF1D, TAF2, TAF3, TAF4, TAF7, TAF8, TAGLN2, TARDBP, TASOR, TASOR2, TASP1, TBC1D13, TBC1D15, TBCA, TBX1, TCEA3, TCEAL1, TCERG1, TCF20, TCF7L2, TCOF1, TCP1, TDG, TDP1, TDRD3, TDRP, TEAD1, TENT4B, TERF1, TFAP2A, TFAP4, TFRC, TGIF1, THAP10, THAP11, THAP4, THOC2, THOC5, THRAP3, THRB, THYN1, TICRR, TIGD2, TIMELESS, TINF2, TKT, TLK1, TMA16, TMA7, TMEM109, TMEM214, TMPO, TMSB4X, TMTC3, TNKS, TNPO2, TOM1L1, TOMM70, TOP1, TOP2A, TOP2B, TOP3A, TOPBP1, TP53BP1, TPD52L2, TPR, TPX2, TRA2B, TRAFD1, TRIB3, TRIM24, TRIM25, TRIM28, TRIM33, TRIP12, TRIR, TRMT1, TRMT1L, TRMT6, TRNT1, TRPS1, TRPT1, TRUB1, TSEN54, TSHZ2, TSLIG2, TSLIG3B, TSNAX, TSR1, TTC33, TTF1, TUBA1A, TUBE1, TWF1, TXN, TXNDC12, TXNDC5, TXNRD3, U2AF2, U2SURP, UBA1, UBAP2L, UBB, UBE2M, UBE2Q1, UBE2T, UBE2V1, UBN1, UBN2, UBTF, UBXN6, UFD1, UGDH, UGGT1, UHRF1, UHRF2, UIMC1, UNG, UPF3B, UQCRC1, UQCRC2, USF1, USP1, USP13, USP15, USP3, USP36, USP37, USP39, USP48, USP49, USP7, UTP11, UTP14A, UTP20, UTP23, UTP25, UTP3, UTP6, VASN, VCF1, VCP, VEZF1, VIM, VIRMA, VPS72, WAC, WAPL, WBP11, WDHD1, WDR13, WDR33, WDR43, WDR45, WDR46, WDR55, WDR70, WDR74, WDR76, WDR89, WHR1, WIZ, WRNIP1, WTAP, XPA, XPC, XRCC1, XRCC5, XRCC6, XRN2, YBX3, YJU2, YJU2B, YLPM1, YRDC, YTHDC1, YWHAB, YWHAG, YY1, YY1AP1, ZBED5, ZBED6, ZBTB11, ZBTB17, ZBTB24, ZBTB38, ZBTB4, ZBTB41, ZBTB48, ZBTB5, ZBTB7A, ZBTB8A, ZC3H11A, ZC3H13, ZC3H14, ZC3H18, ZC3H3, ZC3H4, ZC3H6, ZC3H8, ZC3HAV1, ZCCHC10, ZCCHC17, ZCCHC4, ZCCHC7, ZCRB1, ZDBF2, ZFAT, ZFC3H1, ZFHX3, ZFP37, ZFP62, ZFP64, ZFP90, ZFP91, ZFTA, ZFX, ZHX2, ZIC3, ZKSCAN1, ZKSCAN2, ZKSCAN8, ZMYM3, ZMYM4, ZMYM5, ZMYND8, ZNF106, ZNF121, ZNF124, ZNF133, ZNF134, ZNF146, ZNF148, ZNF16, ZNF169, ZNF174, ZNF175, ZNF181, ZNF182, ZNF184, ZNF19, ZNF2, ZNF202, ZNF219, ZNF227, ZNF24, ZNF253, ZNF26, ZNF260, ZNF267, ZNF268, ZNF275, ZNF276, ZNF28, ZNF280C, ZNF280D, ZNF281, ZNF282, ZNF286A, ZNF3, ZNF302, ZNF311, ZNF316, ZNF317, ZNF318, ZNF324, ZNF324B, ZNF326, ZNF331, ZNF337, ZNF33A, ZNF341, ZNF346, ZNF35, ZNF350, ZNF354A, ZNF354B, ZNF358, ZNF362, ZNF384, ZNF385A, ZNF394, ZNF397, ZNF414, ZNF417, ZNF432, ZNF439, ZNF443, ZNF445, ZNF446, ZNF451, ZNF462, ZNF473, ZNF48, ZNF484, ZNF485, ZNF497, ZNF510, ZNF512, ZNF512B, ZNF556, ZNF557, ZNF558, ZNF562, ZNF579, ZNF584, ZNF587B, ZNF589, ZNF592, ZNF593, ZNF594, ZNF600, ZNF605, ZNF609, ZNF613, ZNF614, ZNF615, ZNF616, ZNF618, ZNF622, ZNF623, ZNF627, ZNF628, ZNF629, ZNF638, ZNF644, ZNF646, ZNF652, ZNF655, ZNF668, ZNF672, ZNF687, ZNF689, ZNF691, ZNF696, ZNF697, ZNF707, ZNF71, ZNF711, ZNF721, ZNF740, ZNF749, ZNF761, ZNF765, ZNF766, ZNF768, ZNF770, ZNF771, ZNF776, ZNF782, ZNF786, ZNF787, ZNF8, ZNF800, ZNF830, ZNF839, ZNF84, ZNF841, ZNF888, ZNF92, ZNHIT3, ZNHIT6, ZRANB2, ZSCAN22, ZSCAN26, ZSCAN29, ZSCAN32, ZSWIM9, ZXDC

Column: mmc7.xlsx-ST6_--_Phys_ADPr_proteins-Gene_names
Caption: We constructed a database containing all 385 proteins that are ADP-ribosylated under physiological conditions (**Table S6**)  Table S6. A Compilation of Physiological ADPr Target Proteins, Related to Figure 4 and Table 1A list of all 385 human ADPr target proteins modified under physiological and unperturbed conditions, complete with qualitative information, and an overview of which amino acids are modified
Genes (383): ACLY, ACTB, ACTN4, ADNP, AFAP1, AGAP3, AGRN, AHCTF1, ALDH18A1, ALYREF, ANXA2, AP1G1, APPL1, ARPIN, ASAP2, ASCC3, ASPH, ATAD2, ATP5F1A, ATP5PB, ATP5PO, ATRX, B2M, B3GAT3, B4GALT1, B4GALT4, BAG2, BAZ1B, BCLAF1, BMS1, BUD23, BZW1, C19orf53, CALU, CAMSAP2, CASC3, CBX4, CBX5, CCDC71, CCDC86, CCDC9, CCNT2, CD55, CD59, CD99L2, CEBPZ, CELF1, CENPV, CGAS, CHAF1A, CHD1, CHD1L, CHD3, CHERP, CHST13, CHTOP, CIRBP, CNOT1, CNOT12, COLGALT1, COX4I1, CPS1, CPSF6, CRIP2, CSF2RA, CSPG4, CTTN, CXXC5, DCLRE1A, DDX10, DDX21, DDX27, DDX39A, DDX42, DDX46, DDX5, DDX50, DDX54, DEK, DHX15, DHX37, DIDO1, DIMT1, DNAJC16, DNMT1, DOK4, DSG2, DTL, DTX3L, DVL2, EBNA1BP2, EDF1, EEF1A1, EFNA1, EHMT1, EIF4A2, ELOA, EMC1, ENO1, ERLEC1, EXO1, EXOSC10, FAU, FEN1, FLNB, FN3KRP, FRG1, GALK1, GALNT2, GAPDH, GART, GLG1, GMDS, GNL2, GOLIM4, GOLM1, GPATCH11, GPC1, GSTM3, GTPBP4, H1-0, H1-1, H1-10, H1-2, H1-3, H1-4, H1-5, H2AC4, H2AC6, H2AJ, H2AX, H2AZ1, H2BC11, H2BC12, H2BC13, H2BC14, H2BC15, H2BC18, H2BC26, H2BC5, H2BC9, H3-3A, H3-4, H3C1, H4C1, HDAC4, HDGFL2, HDGFL3, HEG1, HELLS, HK2, HLA-A, HMGA1, HMGB1, HMGB2, HMGB3, HMGN1, HMGN2, HNRNPA0, HNRNPA1, HNRNPA2B1, HNRNPC, HNRNPH1, HNRNPU, HP1BP3, HS2ST1, HSPD1, HSPE1, ICAM1, IFI16, IGSF8, IK, IKZF5, INCENP, IPO11, IWS1, JADE3, JRK, KHDRBS1, KIAA2013, KIF2C, KIRREL1, KRR1, KRT17, KRT18, LCOR, LDHB, LGALS3BP, LIG3, LLPH, LMNA, LRPAP1, MAML1, MAN1B1, MAN2A1, MANEAL, MARF1, MCAM, MECP2, MITD1, MKI67, MORC2, MPG, MRE11, MRPS35, MRTO4, MSANTD4, MSH3, MSH6, MYDGF, NAT10, NCOR2, NELFE, NEU3, NFIC, NLRP13, NOCT, NOL10, NOLC1, NONO, NOP16, NOP53, NOP56, NOP58, NPM1, NR4A1, NSA2, NSD2, NSMCE1, NSRP1, NSUN2, NUCB1, NUCKS1, NUCLEOLIN, NUMA1, NUSAP1, OGFR, ONECUT2, ORC1, P4HA2, P4HB, PAICS, PARD3, PARP1, PARP14, PARP2, PARP8, PBX1, PCMT1, PDIA3, PDIA6, PDS5B, PEX3, PHF3, PHIP, PIGS, PITX1, PLAU, PLAUR, PLOD1, PLOD2, PLXNB1, PNN, POFUT4, POLA1, POLB, POLD3, POLE, PON2, PPHLN1, PPIA, PPIF, PRKDC, PTPRF, PTPRG, PTPRK, PTPRS, PUM3, PYCR1, QSER1, RAB5C, RAN, RBBP6, RBM28, RBM39, REXO4, RFC1, RNF114, RNF166, RNF168, RNPS1, ROR2, RPA1, RPL10A, RPL13, RPL15, RPL23A, RPL27A, RPL32, RPL35A, RPL37, RPL37A, RPL4, RPN1, RPN2, RPS3A, RPS5, RRAS, RRP12, RRP15, RRP9, RRS1, RSL1D1, RTF1, SCAF11, SDAD1, SDF4, SDHA, SENP3, SERBP1, SERF2, SERPINH1, SIL1, SIRAL1, SLC25A5, SLC39A10, SLC39A6, SLF1, SLF2, SLTM, SNAPC4, SNW1, SPEF2, SRSF10, SRSF4, SSB, SSBP1, SSR4, SSRP1, STX4, SUB1, SUPT16H, SURF6, TAGLN2, TCOF1, TERF1, THYN1, TIMELESS, TIPARP, TMA7, TMED10, TMEM109, TMPO, TMTC3, TOP1, TOP2A, TOP2B, TRIP12, TUBA1B, TXN, TXNDC5, UBB, UBE2L3, UGDH, UHRF1, USP28, USP36, VASN, WBP11, WDHD1, XRCC1, XRCC5, XRCC6, YBX1, YY1, ZC3H18, ZFC3H1, ZNF302, ZNF512, ZNF512B, ZNF600, ZNF609, ZRANB2

Column: mmc3.xlsx-ST2A_--_Evaluation-Gene_names
Caption: number of unique ADPr sites on proteins, we found the same trend (Figure 1C; **Table S2**)  Table S2. Overview of ADPr Sites, Related to Figures 1, 2, and 3A list of all 5,344 human ADPr sites identified in this study, complete with qualitative information and fractional modification analysis. (A) 993 ADPr sites identified in the evaluation experiments. (B) 5,206 ADPr sites identified in the benchmarking experiments. (C) 450 ADPr sites identified in the physiological experiments
Genes (503): ACTB, ADNP, AGAP3, AHCTF1, ALKBH5, ALYREF, ANLN, API5, APPL1, ARGLU1, ARPIN, ASAP2, ASH1L, ASPH, ATAD2, ATN1, ATRX, AVPI1, B2M, B4GALT1, BAG1, BAP1, BAZ1A, BAZ1B, BAZ2A, BCLAF1, BNC2, BOP1, BPTF, BRD2, BRD3, BRIX1, BUD13, BUD23, BZW1, C19orf53, C1orf174, C2orf42, C5orf24, CAMSAP2, CBX2, CBX4, CBX5, CBX6, CCDC137, CCDC59, CCDC71, CCDC86, CCNA2, CCNT2, CCT4, CD55, CDC27, CDCA2, CDK12, CDK13, CDYL, CDYL2, CEBPB, CEBPD, CENPV, CFDP1, CGAS, CHAF1A, CHD1, CHD1L, CHD2, CHD3, CHD7, CHD8, CHERP, CHTOP, CIRBP, CKAP2L, CMTR1, CPS1, CPSF6, CPSF7, CTCF, CWC22, CWC25, CWF19L1, CXXC5, DCAF13, DCLRE1A, DDB2, DDX17, DDX21, DDX24, DDX42, DDX46, DDX5, DDX50, DDX52, DDX54, DDX56, DEK, DHX15, DHX16, DHX33, DHX37, DIDO1, DIMT1, DIS3, DLG3, DNMT1, DTL, DTX2, ECT2, EDF1, EEF1A1, EHMT1, EIF4A3, EIF4H, ELL, EWSR1, EXO1, EXOSC10, EXOSC9, FAM204A, FAM76B, FAU, FEN1, FIGNL1, FKBP2, FLG, FRG1, FSAF1, FUS, FYTTD1, GAGE1, GATAD2A, GMDS, GNL2, GOLIM4, GPATCH1, GPATCH11, GPATCH4, GPC1, GTF2E2, GTF2F1, GTF2F2, GTF2I, GTPBP4, H1-0, H1-10, H1-2, H1-4, H1-5, H1-6, H2AC6, H2AX, H2AZ1, H2BC12, H2BC14, H2BC15, H2BC26, H2BC5, H2BC9, H3-3A, H3-4, H3C1, H4C1, HCFC1, HDGF, HDGFL2, HIRIP3, HLTF, HMG20A, HMG20B, HMGA1, HMGB1, HMGB2, HMGB3, HMGN1, HMGN2, HMGN3, HMGXB4, HNRNPA0, HNRNPA1, HNRNPA2B1, HNRNPAB, HNRNPC, HNRNPD, HNRNPDL, HNRNPL, HNRNPU, HNRNPUL1, HNRNPUL2, HP1BP3, IFI16, IKZF5, INTS3, ISG20L2, IWS1, JADE3, JRK, KDM1B, KDM2B, KHDRBS1, KIAA1143, KIF2C, KIFC1, KMT5A, KNOP1, L3MBTL3, LENG1, LIG1, LIG3, LLPH, LMNA, MAN1B1, MAP7D1, MAPRE1, MARF1, MAZ, MBD1, MCM10, MCM4, MECP2, MEPCE, MFAP1, MIDEAS, MIS18BP1, MITD1, MKI67, MKRN2, MORC2, MORF4L1, MORF4L2, MPG, MPHOSPH10, MPHOSPH8, MPLKIP, MRE11, MSH3, MSH6, MTF2, MYBBP1A, MYC, NAT10, NELFA, NELFE, NFIA, NFIB, NFIC, NHSL3, NIPBL, NKRF, NLRP13, NOB1, NOL10, NOL7, NOLC1, NONO, NOP14, NOP16, NOP2, NOP58, NOP9, NPM1, NSA2, NSD1, NSD2, NSD3, NSMCE1, NSUN2, NTHL1, NUCKS1, NUMA1, NUP153, NUSAP1, NXF1, ORC1, OTUD7B, OXSR1, P4HB, PABPN1, PARP1, PBRM1, PCF11, PCMT1, PCNP, PDCD4, PDIA3, PDIA6, PDS5B, PES1, PFDN2, PHC2, PHF10, PHF2, PHF3, PHIP, PITX1, PKN2, PNISR, PNN, PNO1, POLA1, POLD3, POLDIP3, POLE, POP1, PPHLN1, PPIA, PPIG, PPP1CA, PPP1R10, PRDM2, PRPF3, PRPF31, PRR15, PRRC2A, PRRC2C, PSMC3IP, PTPRG, QSER1, RAD17, RAI1, RALY, RAN, RASGRF2, RBBP6, RBM10, RBM27, RBM28, RBM33, RBM34, RBM39, RBMX, RBMX2, RBMXL1, RECQL, REPIN1, REXO4, RFC1, RFC4, RIF1, RNASEH2B, RNF168, RPA1, RPL10A, RPL11, RPL13, RPL15, RPL17, RPL18, RPL18A, RPL23A, RPL24, RPL26, RPL27A, RPL29, RPL31, RPL32, RPL35, RPL37, RPL37A, RPL4, RPL5, RPL7A, RPL8, RPS10, RPS14, RPS3A, RPS4X, RPS5, RPS6, RRP12, RRP15, RRP36, RRP7A, RRP9, RRS1, RSF1, RSL1D1, RTCB, RTF1, SAFB, SAFB2, SAMD1, SARNP, SART1, SCAF1, SCAF11, SCMH1, SDAD1, SENP3, SERBP1, SERF2, SFPQ, SH3PXD2B, SIRAL1, SLF1, SLTM, SMARCA1, SMARCA4, SMARCC1, SNRNP70, SNRPA, SNW1, SP110, SPEF2, SPIN1, SPTY2D1, SRBD1, SREK1IP1, SRFBP1, SRRM1, SRSF1, SRSF10, SRSF2, SRSF4, SRSF6, SSB, SSR4, SSRP1, SUB1, SUGP1, SUPT16H, TAF1, TAF15, TASOR, TCEAL1, TCF20, TCOF1, TDG, TENT4B, TFAP2A, THRAP3, THYN1, TIMELESS, TMA16, TMA7, TMPO, TMSB4X, TOP1, TOP2A, TOP2B, TP53BP1, TPX2, TRIM28, TRIP12, TRIR, TSR1, TTF1, TXNDC5, UBB, UBN2, UFD1, UHRF1, USF1, USF2, USP48, UTP11, UTP23, VPS72, WBP11, WDHD1, WDR33, WDR46, WIZ, XPC, XRCC1, XRCC5, XRCC6, YLPM1, YTHDC1, YY1, ZBED6, ZBTB7A, ZC3H11A, ZC3H3, ZC3H8, ZCCHC7, ZFC3H1, ZFP37, ZFP62, ZMYND8, ZNF174, ZNF181, ZNF219, ZNF281, ZNF282, ZNF302, ZNF331, ZNF35, ZNF358, ZNF362, ZNF512, ZNF512B, ZNF584, ZNF609, ZNF618, ZNF638, ZNF644, ZNF687, ZNF740, ZNF770, ZRANB2, ZSCAN29, ZSCAN32

Column: mmc3.xlsx-ST2C_--_Physiological-Gene_names
Genes (295): ACTB, AFAP1, AGRN, AHCTF1, ALDH18A1, ALYREF, ANXA2, AP1G1, APPL1, ARPIN, ASCC3, ASPH, ATAD2, ATP5PO, ATRX, B2M, B3GAT3, B4GALT1, B4GALT4, BAZ1B, BMS1, BZW1, CALU, CAMSAP2, CASC3, CBX4, CBX5, CCDC71, CCDC86, CCNT2, CD55, CD59, CD99L2, CEBPZ, CELF1, CENPV, CGAS, CHAF1A, CHD1, CHD1L, CHD3, CHERP, CHST13, CHTOP, CIRBP, CNOT1, COLGALT1, COX4I1, CPS1, CPSF6, CSF2RA, CSPG4, DCLRE1A, DDX10, DDX21, DDX42, DDX46, DDX5, DDX54, DEK, DHX15, DHX37, DIDO1, DIMT1, DNAJC16, DNMT1, DSG2, DTL, DTX3L, DVL2, EBNA1BP2, EDF1, EEF1A1, EFNA1, EHMT1, EIF4A2, ELOA, EMC1, ERLEC1, EXO1, FEN1, FRG1, GALK1, GALNT2, GAPDH, GART, GLG1, GMDS, GOLIM4, GOLM1, GPATCH11, GPC1, GSTM3, GTPBP4, H1-0, H1-10, H1-2, H1-4, H1-5, H2AC6, H2AX, H2AZ1, H2BC12, H2BC13, H2BC14, H2BC15, H2BC26, H2BC5, H2BC9, H3-3A, H3-4, H3C1, H4C1, HDGFL2, HDGFL3, HEG1, HELLS, HLA-A, HMGA1, HMGB1, HMGB2, HMGB3, HMGN1, HMGN2, HNRNPA1, HNRNPA2B1, HNRNPC, HNRNPH1, HNRNPU, HP1BP3, HS2ST1, HSPD1, ICAM1, IFI16, IGSF8, IK, IKZF5, JADE3, JRK, KHDRBS1, KIAA2013, KIRREL1, KRT18, LCOR, LDHB, LGALS3BP, LIG3, LLPH, LMNA, LRPAP1, MAN1B1, MAN2A1, MANEAL, MARF1, MCAM, MECP2, MITD1, MKI67, MPG, MRE11, MSANTD4, MSH3, MSH6, MYDGF, NAT10, NELFE, NOCT, NOLC1, NONO, NOP16, NOP56, NOP58, NPM1, NSA2, NSD2, NSMCE1, NSUN2, NUCB1, NUCKS1, NUCLEOLIN, NUMA1, NUSAP1, P4HA2, P4HB, PARD3, PARP1, PARP14, PARP2, PARP8, PCMT1, PDIA3, PDIA6, PDS5B, PEX3, PHIP, PIGS, PLAU, PLAUR, PLOD1, PLOD2, PLXNB1, PNN, POFUT4, POLA1, POLD3, POLE, PON2, PPHLN1, PPIA, PRKDC, PTPRF, PTPRG, PTPRK, PTPRS, RAB5C, RAN, RBBP6, RBM28, RBM39, REXO4, RFC1, RNF114, RNF168, RNPS1, ROR2, RPA1, RPL10A, RPL13, RPL15, RPL23A, RPL27A, RPL32, RPL35A, RPL37A, RPL4, RPN1, RPN2, RPS3A, RPS5, RRAS, RRP12, RRP15, RRP9, RSL1D1, SDF4, SENP3, SERF2, SERPINH1, SIL1, SIRAL1, SLC25A5, SLC39A10, SLC39A6, SLF1, SLTM, SNW1, SPEF2, SRSF10, SSB, SSR4, SSRP1, STX4, SUB1, SUPT16H, SURF6, TAGLN2, TCOF1, THYN1, TIMELESS, TMA7, TMED10, TMEM109, TMPO, TMTC3, TOP1, TOP2A, TRIP12, TXN, TXNDC5, UBB, UBE2L3, UGDH, UHRF1, USP36, VASN, WBP11, WDHD1, XRCC1, XRCC5, XRCC6, YBX1, YY1, ZNF302, ZNF512, ZNF512B
